Paper: PMC8931935
Source: Rummagene, which extracts columns of genes from supplementary tables. Genes are given as human symbols even where the study used another organism, and not in the table's order.

Column: JCB_202104022_DataS2.xlsx-Venn_Down-Down_correlation-Common_to_our_bioset_musc_atrophy_and_musc_DMD
Caption: Differentially expressed genes for each study were obtained and correlated with the Gcn5skm−/− bioset (**Data S2**)  Differentially expressed genes and analysis from studies related to Fig. 4 b  Click here for additional data file
Genes (110): CIMAP1A, RBM17, DUSP16, CLCNKA, TXNL4A, SCARF2, ATG9A, TREX2, OTUD5, PLA2G6, KLF2, ZNRD2, GPR17, FGD4, ERGIC1, SLC9A2, COX6A1, HIPK2, KCTD20, ABCA2, MIDN, SLCO2A1, PPDPF, CTNNA3, SNRPB, HSP90AA1, SYPL1, RBM38, GPR157, TMUB1, PARVB, NPAS3, AKIRIN1, SLAIN2, SPATA2, NFATC2, HSPB1, TMTC4, ERI3, STEAP3, PCSK6, HCAR1, HS6ST1, ADM2, CRIM1, RCE1, FKRP, TOB1, PLPP7, SLC39A1, POPDC3, ENG, DDX54, BANP, HSPA1A, SNRPC, USP21, GRWD1, IRS2, JUN, RAI1, NFIL3, ARVCF, PGAM2, LIMK2, GALNT4, SLC5A3, SYNPO2, LYNX1, RIPOR2, PITX1, RPS6KA2, NAXE, BCL2, SCML4, RPS6KA3, NFATC1, SEMA5A, SMTNL2, ARHGAP1, FZR1, RHOQ, MLF2, KIF3C, ESRP2, LRCH4, FAM234A, ARPC4, TMEM150A, FAM20B, HIF1AN, RNF128, EXOSC5, ITGB1, IRF2BP2, RNF115, SCN4B, BCL6, CIMAP1D, TSPAN8, CRKL, CD82, SLC30A2, SGCB, KIF21A, PFKFB2, SYNPO, DGCR2, NCOR2, ATRNL1

Column: JCB_202104022_DataS2.xlsx-Venn_Down-Down_correlation-Common_to_our_bioset_and_Atrophy_but_not_in_others
Genes (165): LAPTM4A, PHLDA3, PLP2, BEX1, IQGAP1, FKBP1A, P4HA1, HSPH1, CDH11, CD28, EYA1, SLC44A1, CTSO, TCN1, OTUD1, CAB39L, PLOD3, ODC1, USP31, NCS1, NLRC5, KCNE5, COX18, UGP2, PLCE1, ZNF276, WDR81, WLS, DAG1, VCL, POFUT1, TMEM47, EOGT, DNAJA1, SFN, SLC35B2, ITGA4, NIN, DNA2, MEIS2, USP6NL, GORASP2, PIEZO1, LGALS3BP, TSPAN5, HSPA5, JOSD1, TGFB3, LPCAT1, PON3, FDPS, B3GNT2, SLC35A4, PRKCSH, OSCAR, G2E3, RPS6KA6, TPPP3, TCAF1, HSP90B1, KLF3, SSBP2, CLPTM1L, MCM6, TNFSF10, POFUT2, CMTM8, G6PC3, PKD2L2, MCOLN1, TMEM184B, TBX19, OBI1, HMCN1, KLHL23, ACLY, FTHL17, OCIAD2, ESYT1, TGFB1I1, SLC4A10, MUSK, TTLL12, SLC40A1, LRP10, SNX3, TBC1D10B, RECQL, SLC35F5, FZD3, CASP12, N4BP2L1, B3GALT2, TUBA1A, SNX16, PCNX1, GAL, TMIE, PLCG1, NAA60, TMEM185B, TM9SF1, KLRK1, ARF4, SCG3, SKI, MORF4L2, ZFP30, POLK, GOLPH3, SLC9A1, ENPP4, PHB2, RPS2, ASPA, SUPT3H, GEM, APOC1, SOD3, PTEN, NAT1, RPN1, CTC1, CCDC30, NR4A2, TMEM64, CERS2, MTX1, TRIL, NPNT, WSB2, FOS, MTSS1, EMC10, ELOVL6, CD24, PIGS, FZD6, RREB1, MEF2A, SCAMP3, CYP7B1, UBE2V2, PTRHD1, PHLDA1, CEP41, CCNI, ADRB3, IAPP, PDGFD, DYNLL1, LMAN2, THBD, STAU2, BLTP3B, PDCD10, PLPP1, GABRB1, MIF, ASB5, CAST, DIP2A, ZNF319, TMEM43, PDE6D

Column: JCB_202104022_DataS2.xlsx-Venn_Down-Down_correlation-Common_to_our_bioset_and_DMD_but_not_in_others
Genes (111): DYM, PADI4, PELP1, SGMS2, RHBDF2, ACSM5, IL6R, GRIP1, SACK1C, DBP, RSPO1, KCNA10, ZSWIM1, ECE1, AGAP3, LIM2, B3GALNT2, CANT1, CAMK2B, KLHDC7B, WNT7A, PNLIPRP1, MAST2, BEST2, ZFPL1, RAB10, KCNK4, PCIF1, NTRK1, NOS1, DHRS13, MKNK2, SLC7A5, MGARP, TBC1D25, SMAD4, MYPN, TMBIM6, AFF1, EPHB6, ME3, NEDD4L, NLRP6, ASB11, SLC49A4, RAPGEF1, SYNGR2, PDE7A, POM121, NPR1, ACACB, KCNJ10, TRIM8, MOGAT2, RABGGTA, LCN12, DEGS2, CPA2, WIZ, MINK1, FAM89B, CLPTM1, TSC22D1, FOXC2, SLC25A38, BAG6, GREB1, GSX2, ALDH1B1, MEF2D, BRD4, DMD, FLRT3, DDA1, APBA3, RNF144B, TPCN1, GSE1, TMEM201, ASIC2, TBC1D22B, ALPK1, CRTC1, TEX264, NPTX2, PLEKHB1, RASGEF1C, SF3A2, KDM4B, CNKSR1, PLG, MYL7, SLC6A4, GAD1, LIPC, SCGB1A1, USP25, PTPN14, BMPR1B, LBX1, SLC26A9, FAM53B, IRX3, LRRC2, ECHDC2, UPF1, UBE2J2, PTOV1, FJX1, PNRC1, DYRK1B

Column: JCB_202104022_DataS2.xlsx-Venn_Up-Up_correlation-Common_to_our_bioset_musc_atrophy_and_musc_DMD
Genes (53): LDB2, CUL4A, RPA2, HARS1, STN1, SORD, RASA2, SMARCE1, VAMP1, SPON1, HS6ST2, SETD2, HMGN3, WWC2, LIMCH1, AVPI1, PTPRD, CSGALNACT1, BLNK, SNTB1, ADCYAP1, IP6K2, LRTM1, MKNK1, SART3, ABTB3, COLEC12, TMEM9, ACAP2, DYNC2I1, GRAMD1B, SHQ1, ARID4B, TECPR1, RPS6KC1, DMPK, MBTD1, LPXN, FAM117B, CIRBP, SCN3B, NEK3, RFC3, PRKRIP1, PLA2G5, PHLDB2, MYC, SLC60A1, ZFP28, SNRK, IFNGR2, KCNQ4, CCPG1

Column: JCB_202104022_DataS2.xlsx-Venn_Up-Up_correlation-Common_to_our_bioset_and_Atrophy_but_not_in_others
Genes (85): ATP2B3, PCBD1, DUSP26, ASB15, COQ9, HSD17B4, RESP18, AKIP1, FBXO21, POLDIP2, HAGHL, SYAP1, MASP2, MRPL30, GNA13, KIFC1, PTCD1, OTUB2, HEXIM2, EIF2B1, STRN, RPAP1, TUBG2, USP20, NCKAP5, H1-4, RABEPK, CEP135, MLC1, UBQLNL, PLCL1, SDHA, ADHFE1, PPP1R1A, CD300LD, PEBP4, DBNL, PEX16, ELMO3, SNAPC4, S100G, MRM3, ZRANB2, FEZF1, LRRK1, HYAL1, RNF114, FBH1, MSI2, ABCG4, CATSPER2, DAP3, TLCD3B, L3MBTL3, GALNT5, NHERF4, GAST, AOAH, SLC1A2, FAHD1, HEMK1, IRGM, VPS26C, CCDC62, TIMM44, AGO4, AKAP8, CSTF2T, C1QBP, EVC2, NDUFS3, DUS1L, PRDM10, NTMT2, OGFOD1, FAM193B, UTP14A, JADE2, AXIN2, CNTFR, ALDH5A1, ZRSR2, ABCD3, TENT5C, FYCO1

Column: JCB_202104022_DataS2.xlsx-Venn_Up-Up_correlation-Common_to_our_bioset_and_DMD_but_not_in_others
Genes (72): GUK1, SUMF2, ITIH5, NRN1, VOPP1, CCL3, TMEM106A, SGPL1, CPT1A, CYRIA, CTSH, SH3YL1, LAMTOR3, NASP, RAB8A, SH3KBP1, ADAM7, TRPC1, QPRT, LSP1, MAN1C1, OMD, SLC16A14, SWAP70, HPGDS, C1QB, LCP2, SLC25A15, FAM110B, CCDC152, TLR7, GSTA4, MAGEH1, MITD1, CEP112, DKK2, STAT4, FCGRT, DTWD1, RBCK1, PPP1R9B, HPGD, HCLS1, INVS, ZSCAN30, HR, GOLM1, LRCH2, PARP2, CXCL14, AMOT, ANP32A, CNTRL, MMRN1, FYB1, TCIRG1, GID8, TBXAS1, FKBP7, ING4, ARPC3, ADAM19, KHNYN, ARHGAP36, RILPL2, ITGAM, PDK4, PSME1, DTL, MPHOSPH10, MEF2C, CREB3L1

Column: JCB_202104022_DataS2.xlsx-Venn_Down-Up_correlation-Common_to_our_bioset_musc_atrophy_and_musc_DMD
Genes (68): RNPC3, ALPK1, PHLDA1, CERS2, SSBP2, TCAF1, SKI, CPNE2, SLC9A1, MPZL3, PHEX, HELZ, ECHDC2, TULP4, ENPP6, WSB2, AKT1, XPR1, MORF4L2, KCTD20, EOGT, ODC1, SORBS2, PRRC2B, EXOC2, CD24, RBM41, KLRK1, SAMD4B, MCOLN1, DYM, NFATC2, BLTP3B, GCA, NR4A2, N4BP2L1, RREB1, NACA, ATP6V0E2, G2E3, PLP2, OBI1, GNAS, PLCE1, MID1, TSHZ1, TGFBR3, TTC28, NLRC5, MTSS1, LRRC58, NIN, SFN, SMS, CCNI, FKBP1A, SNX16, EXOC7, HECA, NUP42, LPCAT1, TRIM8, EIF4EBP2, KLF3, APH1A, ANXA11, UGP2, ATXN1

Column: JCB_202104022_DataS2.xlsx-Venn_Down-Up_correlation-Common_to_our_bioset_and_Atrophy_but_not_in_others
Genes (164): LRRC2, BEX1, JUN, SCN4B, ATRNL1, APBA3, ATG2A, MEF2D, BAG6, ZNF276, ME3, TPCN1, SCML4, TMEM201, PHLDA3, FJX1, MINK1, PTOV1, AGAP3, HSP90AB1, SLC38A2, AKIRIN1, CYP7B1, POM121, KDM4B, MLF2, PTPN14, FCSK, SYNGR2, PLCG1, DBP, CTC1, ALDH1B1, PNRC1, TBC1D10B, C1QL2, ENPP4, GREB1, FAM89B, ECT2L, SYPL1, RPS6KA3, TSC22D1, ART4, CCDC30, MYPN, B3GALNT2, MUSK, HS6ST1, LBX1, CIMAP1A, ERCC4, GPR75, DYRK1B, FAM20B, UPF1, FAM53B, WDR81, EID2, PALS1, TMEM150A, TMUB1, TBC1D2, OTUD5, WIZ, SMAD4, LRCH4, TMEM229A, GTF3C4, DDX54, RHBDF2, DNA2, RTN2, USP6NL, RAPGEF1, DMD, IL6R, TMEM109, TBC1D22B, USP25, NFATC1, NPTX2, SLC30A2, OTUD1, HIPK2, ARVCF, MKNK2, PTK7, SCGB1A1, BRD4, AIFM3, TMTC4, POPDC3, CAMK2B, HIF1AN, BEST2, MAST2, ATG9A, CASP12, FKRP, UBE2J2, SCARF2, SLC35A4, CRTC1, LAMC2, NCOR2, ASB5, KIF21A, NPR1, TMIE, RNF144B, ECE1, KAT2A, PCIF1, SAA1, NOS1, PLEKHB1, CIMAP1D, VCL, SLC49A4, RAI1, ZNF250, TEX264, NRIP1, RTN4RL2, ATP13A5, CAND2, CD82, IRS2, PTRHD1, REM2, CRIM1, PCDH15, ACACB, RAB10, PLA2G6, AFF1, LIMK2, BCL6, PKD2L2, PDE7A, SPATA2, SF3A2, NEDD4L, GSE1, DDA1, SMTNL2, CLPTM1, SYNPO, DUSP16, FGF10, MYL7, MEI4, ASB11, CNKSR1, RPS6KA2, PELP1, IVNS1ABP, SLC39A1, HNRNPUL1, SLC7A5, SRPK3, PARVB, ERI3

Column: JCB_202104022_DataS2.xlsx-Venn_Down-Up_correlation-Common_to_our_bioset_and_DMD_but_not_in_others
Genes (105): HSPH1, RHOQ, RPS2, PON3, PDGFD, MEF2A, SEMA5A, TMEM185B, TUBA1A, LAPTM4A, ARHGAP1, PPDPF, SOD3, ELOVL6, CAB39L, SLC35F5, APOC1, TMEM43, TMEM200B, GPATCH2, DYNLL1, POLK, ASPA, PDCD10, SLC5A3, LRP10, KLF2, TMEM47, STAU2, NPNT, HSPA5, SLC40A1, ERGIC1, CD28, DAG1, MCM6, TRIL, HSP90B1, CTSO, BMPR1B, IRF2BP2, ELF4, THBD, PTEN, ACLY, MED6, TAF1C, ITGA4, MEIS2, CCDC8, TM9SF1, TMEM64, B3GNT2, EYA1, CAST, ENG, SLC44A1, MIF, FZD6, TPPP3, CLPTM1L, SYNPO2, GORASP2, OCIAD2, GOLPH3, CDH11, CANT1, CDC42BPB, SGMS2, DIP2A, TGFB3, RPS6KA6, SPTLC1, KCNE5, TGFB1I1, TNFSF10, PLPP1, GALNT4, COX6A1, POFUT2, ESYT1, JOSD1, FGD4, MAP3K13, CEP41, GEM, ENO2, ARF4, B3GALT2, GSPT2, SYNPR, PCNX1, WLS, DNAJA1, PIEZO1, BCL2, PIGW, FOS, LGALS3BP, CFAP263, RECQL, SH3PXD2A, COX18, IQGAP1, ITGB1

Column: JCB_202104022_DataS2.xlsx-Venn_Up-Down_correlation-Common_to_our_bioset_musc_atrophy_and_musc_DMD
Genes (59): AKR1B10, MAPKAP1, SUSD3, H1-3, DPEP1, HNRNPF, SGPL1, MRPL24, AGO4, ST6GALNAC3, CYTH3, TFPT, PLIN2, COQ9, OGFOD1, LDHD, RNF114, VPS26C, C1QBP, MDGA1, RRP9, POLR2F, RPL36, NQO2, CCL11, UNC93B1, AFG3L2, HSD11B1, SORD, FAHD1, SLC25A15, TLCD3B, AXIN2, L3HYPDH, TRAF4, DNAJC28, NDUFS3, PTCD1, MRM3, UTP14A, PLCL1, TENT5C, PHPT1, NADK, PPP1R1A, POLR2L, GCK, HEXIM2, CPT1A, FGFRL1, NHERF4, OSBPL11, AIMP2, H1-4, ALDH5A1, HR, PLA2G5, HYAL1, SPAG7

Column: JCB_202104022_DataS2.xlsx-Venn_Up-Down_correlation-Common_to_our_bioset_and_Atrophy_but_not_in_others
Genes (129): MRPS22, NRN1, CD300LD, TAPBPL, LRTM1, GSTA4, CSGALNACT1, DTL, SWAP70, SMARCE1, SDHA, RAMAC, COMMD7, VOPP1, IP6K2, ADGRE1, ARPC3, CEP112, FYB1, IFNGR2, PARP2, ADHFE1, C1QB, CTSH, CD33, HEMK1, NDUFAF2, OTUB2, GOLM1, VAMP5, AMOT, PSME1, ANP32A, HPGDS, RAB8A, EEF1B2, SH3KBP1, CXCL14, HPGD, PLIN3, BLNK, NDUFA5, LPXN, RILPL2, ABTB3, CNTRL, MLYCD, CSTF2T, ZSCAN30, STN1, IPMK, QPRT, IL3RA, ARID4B, OMD, KCNQ4, PAPOLB, ACBD7, SPON1, LSP1, RFC3, FAM110B, HARS1, MAGEH1, USP20, MSI2, DKK2, GTF3C6, HSD17B4, KHNYN, MPI, NASP, SNRPD3, FAHD2A, CSRP2, GALNT12, FKBP7, NCKAP5, AVPI1, HDAC10, FAM117B, ITGAM, VAMP1, CREB3L1, CCL3, LRRK1, GUK1, COLEC12, MRPL30, MMRN1, THUMPD3, IMMT, PPIL3, SUMF2, LCP2, LDB2, OXSM, YBX2, ATP5MF, RHBDL1, TLR7, YIPF1, HMGN3, TCIRG1, CYRIA, RAD9B, RFWD3, PRPF38A, MYC, ACOT13, MITD1, RPA2, FCGRT, ADAM19, MEF2C, PDK4, ABCD3, NEK3, DBNL, MAN1C1, TMEM106A, TBXAS1, AOAH, LAMTOR3, HCLS1, ITIH5, BTD, RPLP2, ANKRD46

Column: JCB_202104022_DataS2.xlsx-Venn_Up-Down_correlation-Common_to_our_bioset_and_DMD_but_not_in_others
Genes (44): ASB15, SLC1A2, MLC1, PCBD1, POLDIP2, GPR156, GNA13, MUC4, PEBP4, PEX16, PPP1R9B, CDH7, FABP7, DUSP26, ABCG4, RAC3, ELMO3, CRHR1, CATSPER2, PRDM10, HMOX2, FBXO21, HAGHL, TRIM36, GDPD2, JADE2, IL5RA, PAWR, IZUMO2, EVC2, GAST, USE1, FRMPD4, TMEM9, ATP2B3, SHQ1, CEACAM3, KRT84, TIMM44, LAD1, FYCO1, STRN, MASP2, DMPK

Column: JCB_202104022_DataS2.xlsx-Venn_Down-Unchanged_correlation-Common_to_our_bioset_musc_atrophy_and_musc_DMD
Genes (238): BLTP3B, AGAP3, CNR1, PHB2, C1QL2, ANXA11, ASCL3, TACR2, TPH2, CCDC175, PTRHD1, ATRNL1, GPATCH2, SNX16, WDR81, EOGT, MEI4, NAXE, SPTSSB, CFAP263, KCTD20, HAPLN4, MTX1, ATG2A, SLCO2A1, CYP7B1, TCN1, PTOV1, RPS2, KCNH5, FGD3, HSFY2, GAL, TMEM201, MIA2, LRP10, GSPT2, AKNAD1, COX18, BANP, PALS1, KCNK4, SLITRK4, GLIPR1L2, MST1R, EXOC7, NPAS3, CCNB1IP1, CTC1, SLC25A38, HIF1AN, ALX1, HCAR1, RBM41, ENPP6, MOGAT2, LIPC, FOXC2, CDC42BPB, SMAD4, PIGW, SLC6A4, CANT1, GEM, SMS, NCS1, KCNA10, FBP1, ENG, MAST2, MINK1, PATE2, TMUB1, SLC9A1, TMEM43, RUMY1, KCNJ10, OTUD5, LBX1, RTN4RL2, SULT1B1, SMPX, FTHL17, GSX2, SLC35A4, ENO2, BEST2, DDX54, FCSK, ST6GALNAC5, MGARP, CERS2, IRAK1BP1, TMIE, OSCAR, SLC49A4, LIMK2, EID2, NTRK1, SLC35B2, TBX19, AQP9, TBC1D25, SCAMP3, HECA, TMEM229A, PDCD10, ART4, TBC1D2, ZNF319, SSBP2, PRRC2B, REM2, FREM3, SYT16, ERI3, GTF3C4, LDLRAD2, RASGEF1C, GAPT, DEGS2, GREB1, PADI4, TMEM200B, ABCA2, SKI, CDKN2A, SERPINA9, GPR17, EPHB6, ASB9, ZFP30, USP6NL, NPAS4, OR10J5, MLF2, DHRS13, RNASE12, EXOC2, FGF10, KLHDC7B, LRRC58, TAT, PNLIPRP1, TSPAN8, TMEM200C, CLDN10, CLPTM1L, CD28, ABCG5, TAF1C, FAM89B, BNC1, ZNF250, G6PC3, NLRP6, OCA2, MPZL3, OLIG3, POPDC3, KLRK1, ARHGAP1, B3GALT2, TTLL12, WSB2, GCNT4, FLRT3, NAA60, PIGS, FOXF2, CLCNKA, APBA3, SYNGR4, DES, NAT1, ABCA13, TMBIM6, ACSM5, BMPR1B, GOT1L1, HMCN1, MNX1, MYB, CIMAP1A, SCGB1A1, STOX1, PRAME, BAG6, GRIP1, SNRPC, LY6G5C, GORASP2, TREX2, ATG9A, IGH, CCDC30, RCE1, WNT7A, SLC4A10, ODAD2, ATP6V0E2, GABRB1, FZD3, LCN12, LIM2, OBI1, PCDH15, RABGGTA, GRWD1, G6PC2, FAM234A, SACK1C, ECE1, GAD1, HOXA7, ADM2, TESPA1, ZNF276, PRKCSH, JOSD1, PTK7, SLC18A1, ASIC2, TUBAL3, KIF21A, CPA2, RSPO1, TMEM139, KAT2A, CDH17, PLG, FJX1, TM9SF1, FMNL1, ELF4, GPR75, SYNPR, CLTRN

Column: JCB_202104022_DataS2.xlsx-Venn_Down-Unchanged_correlation-Common_to_our_bioset_and_Atrophy_but_not_in_others
Genes (40): NFATC1, TSC22D1, KDM4B, ESYT1, RBM17, PIEZO1, CCDC8, RECQL, SPTLC1, MAP3K13, ZFPL1, ATXN1, GNAS, FKBP1A, USP21, SPATA2, SCARF2, MYL7, IRX3, SGMS2, ALPK1, HS6ST1, MEIS2, PHEX, ZSWIM1, RAI1, LRCH4, SEMA5A, SLC26A9, NLRC5, GPR157, ECHDC2, TSHZ1, MED6, SLC5A3, GCA, HIPK2, IRS2, MTSS1, SH3PXD2A

Column: JCB_202104022_DataS2.xlsx-Venn_Down-Unchanged_correlation-Common_to_our_bioset_and_DMD_but_not_in_others
Genes (178): NR4A2, DNA2, BCL6, SLC38A2, CAMK2B, ELOVL6, SNX3, P4HA1, APH1A, SLC35F5, CNKSR1, HSP90AB1, FGD4, ARVCF, PPDPF, PLA2G6, SAA1, TXNL4A, PNRC1, RNF115, UBE2J2, FAM53B, CEP41, IAPP, CAND2, RPS6KA2, UBE2V2, SORBS2, FAM20B, SYNGR2, RNF144B, HSP90AA1, B3GALNT2, RPS6KA6, USP31, HSPA5, AFF1, CRTC1, RIPOR2, COX6A1, DDA1, KLF3, CLPTM1, MIDN, TMEM185B, CRIM1, CCNI, ERGIC1, ODC1, THBD, POLK, POFUT1, BRD4, NFIL3, EMC10, XPR1, JUN, ITGA4, TOB1, POM121, TGFB1I1, PCIF1, SNRPB, DAG1, SGCB, NEDD4L, ECT2L, SLC39A1, UGP2, LMAN2, PDE6D, OCIAD2, ASB5, ZNRD2, GOLPH3, PELP1, TSPAN5, POFUT2, ENPP4, NFATC2, ME3, RPN1, LAMC2, MYPN, TMEM64, CPNE2, VCL, CAB39L, FKRP, ATP13A5, SCML4, KCNE5, IL6R, SFN, MCOLN1, SYNPO2, BEX1, HNRNPUL1, ALDH1B1, SF3A2, KLF2, SCG3, AIFM3, CD82, MUSK, SRPK3, SLC30A2, TMEM109, HSPA1A, PHLDA3, PLCG1, HSPB1, PON3, CMTM8, RPS6KA3, ERCC4, LYNX1, SOD3, TBC1D10B, IRF2BP2, G2E3, CRKL, RTN2, GSE1, ADRB3, OTUD1, RNPC3, UPF1, CIMAP1D, IVNS1ABP, EXOSC5, SLAIN2, GALNT4, DBP, EIF4EBP2, NRIP1, CASP12, AKT1, HSPH1, RHBDF2, PLPP7, RHOQ, PDE7A, PFKFB2, RAB10, PLP2, SLC9A2, CTNNA3, SCN4B, TBC1D22B, FOS, KLHL23, NPR1, AKIRIN1, SUPT3H, ESRP2, FDPS, PLOD3, TPCN1, KIF3C, STEAP3, NPTX2, DUSP16, TMEM184B, NIN, ARPC4, RREB1, PCNX1, DGCR2, RAPGEF1, SYPL1, TEX264, CAST, ASPA, NUP42, STAU2, DNAJA1, PKD2L2

Column: JCB_202104022_DataS2.xlsx-Venn_Up-Unchanged_correlation-Common_to_our_bioset_musc_atrophy_and_musc_DMD
Genes (157): CCPG1, MORC1, RPLP2, SART3, TRPC5, MAGEH1, MRPL30, ZRANB2, LRCH2, ZSCAN30, STAT4, SLC60A1, RBCK1, GSC, ELMO3, H1-3, FAM117B, OPRPN, GAST, CEP135, RABEPK, BTD, TCIRG1, PLCL1, EIF2B1, ATP2B3, HMOX2, STN1, RAD9B, TRIM36, AOAH, IZUMO2, UTP14A, OSBPL11, POLR2L, NDUFS3, RPL36, TMEM9, HYAL1, CDH7, CATSPER2, RESP18, RXFP2, THUMPD3, PRDM10, SERPINA6, USE1, SH3BGRL2, ALDH5A1, SLC1A2, STRN, MASP2, CCL3, QPRT, MRPL24, IL3RA, MRM3, MMRN1, AGO4, PRKRIP1, SUMF2, SNTB1, PPIL3, CEACAM3, CCDC152, HDAC10, IP6K2, DYNC2I1, DCTN1, PARP2, VAMP1, MLYCD, UBQLNL, GALR1, SDHA, SPATA4, HPGDS, MLC1, POLR2F, FAHD1, TAPBPL, TBXAS1, GALNT12, FRMPD4, TRAF4, INVS, GDPD2, TLR7, MPHOSPH10, IRGM, GID8, KRT84, SHQ1, LAD1, TRAT1, KHNYN, FBH1, MITD1, GUK1, GPR156, DAP3, S100G, ABCG4, ST6GALNAC3, ASTN2, TUBG2, MUC4, CD33, IL5RA, SETD2, KIFC1, LAMTOR3, ADAM7, ANKRD46, ZRSR2, PCBD1, CCDC62, ING4, HEMK1, ABTB3, COQ9, CSTF2T, SUSD3, MRGPRE, LHFPL7, NCKAP5, PAPOLB, H2AC15, ARL16, FYB1, GTF3C6, EID3, NXPH2, CFAP210, NDUFAF2, MKNK1, AXIN2, ACBD7, AVPI1, ADCYAP1, RAB8A, AKIP1, LBX2, DNAJC8, RPS6KC1, MRPL10, SERPINI2, IGLL1, RILPL2, FEZF1, EEF1B2, CUL4A, RNF39, MYC, EVC2, LRRK1, PRPF38A

Column: JCB_202104022_DataS2.xlsx-Venn_Up-Unchanged_correlation-Common_to_our_bioset_and_Atrophy_but_not_in_others
Genes (25): NEK3, VPS26C, FABP7, RNF114, SWAP70, PAWR, SH3YL1, PEBP4, ANP32A, HSD11B1, ARHGAP36, HEXIM2, SLC16A14, KCNQ4, RAC3, PPP1R9B, RRP9, LCP2, CRHR1, MBTD1, DTL, DTWD1, TRPC1, NADK, POLDIP2

Column: JCB_202104022_DataS2.xlsx-Venn_Up-Unchanged_correlation-Common_to_our_bioset_and_DMD_but_not_in_others
Genes (97): DUS1L, CCL11, PDK4, HAGHL, AKAP8, CTSH, ABCD3, IPMK, TIMM44, HMGN3, OTUB2, CSRP2, DBNL, JADE2, FCGRT, HPGD, IMMT, ATP5MF, CREB3L1, SPAG7, GNA13, ADGRE1, PTCD1, USP20, WWC2, AIMP2, UNC93B1, ASB15, ADAM19, AKR1B10, HARS1, TLCD3B, PLA2G5, NQO2, DNAJC28, COMMD7, CNTRL, SORD, OXSM, RFWD3, L3HYPDH, SLC25A15, TMEM106A, YIPF1, GCK, FYCO1, HNRNPF, IFNGR2, PHPT1, MSI2, YBX2, GSTA4, CEP112, AFG3L2, CNTFR, ZFP28, OMD, MPI, FAM110B, H1-4, LRTM1, GRAMD1B, TECPR1, VOPP1, PLIN2, RPA2, FAHD2A, FAM193B, ADHFE1, PLIN3, RHBDL1, RAMAC, OGFOD1, AMOT, CD300LD, NTMT2, SNAPC4, MRPS22, L3MBTL3, RPAP1, TFPT, C1QBP, SNRPD3, SYAP1, PSME1, SCN3B, NHERF4, GALNT5, FBXO21, VAMP5, ACOT13, PEX16, FGFRL1, HSD17B4, SNRK, NDUFA5, SH3KBP1
